Paper: PMC9632295
Gene lists read by software from the paper's tables and supplementary files (Rummagene). Names were converted to human gene symbols, whatever the organism studied; row order is not kept.

Column: fgene-13-1022734.nxml--Target
Caption: play both oncogenic and tumor suppressive roles. (Fan et al., 2018) (as shown in **Table 1**)  Tumor-promoting and tumor-suppressing roles of exosomal ncRNAs in hallmarks of cancerCCNG2✓VEGFAPOT1GAXPDCD4MYCHMBOX1-SOCS1
Genes (6): MEOX2 PDCD4 POT1 CCNG2 VEGFA MYC
